Gene lists read by software from the paper's tables and supplementary files (Rummagene). Names were converted to human gene symbols, whatever the organism studied; row order is not kept.

Genes (11): CDC27, ANAPC5, APC2, ANAPC15, ANAPC10, CDC23, CDC26, ANAPC16, CDC16, ANAPC13, ANAPC11
Column: 18_2015_Article_2096.nxml--APC_C_subunits
Caption: The APC/C is composed of **1**  Human APC/C subunits and co-activatorsANAPC1ANAPC2CDC27ANAPC4ANAPC5CDC16ANAPC7CDC23ANAPC10ANAPC11CDC26ANAPC13ANAPC15ANAPC16

Paper: PMC4744251
